Paper: PMC13504561
Source: Rummagene, which extracts columns of genes from supplementary tables. Genes are given as human symbols even where the study used another organism, and not in the table's order.

Column: eh5c00641_si_001.pdf-2-Name
Genes (26): LYN, B2M, FERMT3, LAMB3, PYGL, S100A8, THBS3, C1QB, MYL11, MASP2, ACTN1, GP5, SERPINE2, CDC42, F13B, HSPA4, PARVB, F13A1, CAPN2, LCN2, PPIA, KLKB1, PYGM, HSP90AB1, TLN1, HSP90AA1
